Paper: PMC7672319 (part 6 of 7)
Source: Rummagene, which extracts columns of genes from supplementary tables. Genes are given as human symbols even where the study used another organism, and not in the table's order.

Column: mmc1.xlsx-WNTorFZD_MSigDB62_unrestricted-FEVR_CTNNB1_TARGETS_UP
Caption: Supplementary Table 1
Genes (679): CABP2 IL33 MOB4 CRAT FABP6 CAPN9 KDELR3 PNLIPRP2 FMO5 PIP5K1B H1-2 PKD1 MTTP DDX60 MKNK1 UGCG OPTN APOBEC1 CDS1 HNF1B CGREF1 BORCS7 IL33R SEMA7A NDFIP1 RAB2A C2 CPE ARIH1 CDC42EP2 TRPM5 COX7A1 VAPB MAFF RHBDF1 FAM3D DUSP8 PRKAR1A SLC12A8 OPLAH GBA1 ADK SULT2B1 TMEM164 MS4A10 SLC22A23 ELANE ARFGAP3 SLC7A7 COL1A2 GCG KHNYN LPIN2 CLMN POR CILK1 SRC CDC42BPB GPC4 SEC61A1 SSBP2 SERHL2 SNRNP70 SLC12A7 TRIOBP CAPNS1 IL17RC SDCBP2 MCUR1 HAGH MUC1 DPEP1 IRAK4 TMEM140 PLEKHG1 AGR2 ACE CDKN2B CYTH2 PLA2G1B H6PD SLC47A1 RRBP1 APOL3 PIM1 SFTPC MTF1 OGA GFI1 CST6 ATOH1 SLC35E2B ADPRM HELZ2 CORO1C GPT CYP2U1 SLC5A8 EVPL LYST ALDH1A1 MIA2 LGALS3 RHBG ABCB1 DHRS1 PER1 GGA1 ITPRID2 BMP5 OAS2 VPS52 CPA1 MS4A8 PRDX2 EPB41L3 SDCCAG8 SFN GCNT1 PLEK ME1 TTC39A SUSD6 P4HA1 GK TRIM26 DPP4 SLC51B SYNE2 SLC67A2 CXADR GADD45A HLA-DQA1 C3 PPY SLC7A9 DUSP6 AMY2A HLA-DMB ZNF467 DGAT2 NAB2 SAMHD1 GSR BNIP2 PYCR1 BCL6 INS TAP1 GPR35 CTRL STAT1 ATF5 ANXA2 OAS1 CA4 EEPD1 MLPH SACK1G RNF114 ZBP1 CIITA MVD AP5M1 CD163 CA13 PTK6 RFNG MST1R B3GNT3 CKB PROCR SPATA2 MIEN1 ATOSA CTSO IER5 SLC6A3 PRKCA ATF3 PNLIPRP1 MT2A UPP1 GATA5 SEC14L1 TMEM214 PPP1R16A LITAF TNFAIP3 MYO7A REG3A STAT2 SMG1 INSIG2 LETM1 LGALS8 FN1 TRIM8 SLCO2A1 LMNA SUCO TRADD CLCA1 HLF STK38L PROC FLOT1 STAT3 PDGFRB PDE7A RAB6A JUN CASP3 ERP27 FAM221A EDN3 EIF2AK1 PRSS3 CEL CLU GATM CYP27A1 IFIT1B GPD1 CDC42EP5 IRF7 RNF103 SURF4 PABIR1 VAT1 TM6SF2 IFI27L2 HLA-DMA ATP11B HP SPTA1 BTG2 CYP4F2 PHYKPL PCSK7 ATP2C2 B3GALT5 P2RX4 GPX2 WNT5A IGSF9 MIDN CD36 TMC5 ERO1A ATP2A3 PSTPIP2 SECISBP2L ACACB IFIT3 FDFT1 KIF3B IL15 SMOX CHST2 POU2AF2 CASP4 HOXA5 JUNB FAM114A1 AP3M1 STXBP1 TRPM7 GLO1 GRK2 SYT7 RAB20 ACE2 HPGD HLA-DQB2 SLC2A1 SLC2A8 RPL17 VAMP5 TYMP CLCN2 UGP2 OSGIN1 USP18 TCF23 CLDN3 TNFRSF12A UBFD1 MCUB MAOB TGOLN2 ACOX1 CTTN REEP3 CREB3 REG1B OCLN MEP1B CHD2 APBA3 CAMTA2 OGDH MCL1 REG3G DDAH1 BNIP5 PLA2G6 DHX34 COTL1 CDK18 FAM78A DUSP1 MVP CDKN1A S100A6 LAMB3 ITGA3 DSG2 SERP1 CCKAR GZMB GNG12 HSD17B6 EPS8 FAAH HCK AKR1B15 SRR DOCK5 CLSTN1 PCYT2 SEC22C SOCS7 CTSV NDUFS5 VPS41 C6orf89 RNF19A ATOSB TOLLIP PRRG2 SERPINI2 CMPK2 FAM53B ARHGDIG AGPAT3 CAP1 BACE2 STK17B FKBP11 APLNR TNFAIP1 DBP SLC3A1 PMM1 RAB37 GGT1 TMEM150A ABHD2 STK10 ITPKA CSF1R DDIT3 MPZL3 MFAP1 ZYX NPDC1 STX7 SGMS2 MATK TFF2 HSPA1B AP2A2 CA3 SPATS2L CPB1 HEPACAM2 BLOC1S5 CIDEB HAL MACIR PKLR KLK5 KCTD5 HMGCS1 TFIP11 CPEB3 CYP4A11 GABBR1 MTPN GNAI1 SYTL2 RAB4A LDB3 SLC1A1 FOS ZNF652 CHP2 GUCA2B EPHA1 CYP51A1 STX3 ACTA1 MAPK6 MAP4 AMN NHERF1 RAB3D CRYBG2 AQP11 MMP10 LY6E IAPP PCSK9 KCNK5 GOSR1 UNC5B TMC7 MARK2 ERP44 EMC9 CAPN15 GRAMD4 B3GALT4 LSS RETREG1 VTN CLPS NCBP3 RAB7A LGALS1 SERPINB1 CDKL2 CYP2D6 NRP2 SLC11A2 XDH DAP BHLHE40 WFS1 NDEL1 ABCG5 CBR3 NAIP UBL5 ITGB5 GNMT ERMP1 NR1H4 PGD LIPA TMEM120A F11R PDE6D FLVCR2 NEK3 IGSF23 HIF1A WBP2 ENTPD5 KIFC2 OTUD7B PARM1 SLC6A6 RNASE1 GHDC ANGPTL4 GABARAPL1 SLC38A3 SYCN ABCD1 GTPBP2 GPR27 SPARC EGLN3 GNA13 EFNA1 CACNA1D EPS8L2 GP1BB MYO18A PRKCZ PARD6B BLOC1S6 MCFD2 PIGB PMP22 KRT20 GSTK1 RELB MAPK8 OASL SLC31A1 ABCA3 BORCS6 SEC14L2 GNPDA1 FBXW2 SLC52A3 SLC22A3 PTPRE BCR GSTA5 PDE2A SERPINH1 PYY CXCL16 ABHD18 CLN8 CRY2 CGN HLA-E LAMA3 TEPSIN PFKFB2 FXYD1 GADD45B FOSL2 CCL5 ELMO2 PLXNB2 ITIH4 GIP GINM1 SLC6A8 SGPL1 GUK1 HYAL2 PDE9A LTB4R MT1A SCAMP1 SERPINB5 CORO2A CDR2 GDAP2 GP2 NEU1 LIPH PLCG2 H2AC18 CSRNP1 CYTH1 APOC3 OSBPL6 PCSK5 GSDMC NATD1 COPZ2 FABP1 PTGER3 JAK2 TRIM34 DNAJB2 SCT PAH DDX39A SLC26A3 BBLN TNFRSF21 IFI27L1 TAP2 PIK3C2A AP3M2 CEBPB CASP9 PDLIM2 RNF181 NUCB2 KLF7 RAB21 GNA11 EFNB2 CXCL6 LTC4S ABR SLC35H1 CBS EPS8L3 HSD17B2 TRIO CTSB REP15 ABCA7 ABCB10 SYNPO SYT12 KLF3 ACER3 LPIN1 PTPRR CLIC5 SLC3A2 SLC20A1 GOT1 DLG3 GSN GCLC SLC15A1 CELA1 SLC2A9 GPD2 NOL4L DGKA TNFSF13B ZSCAN21 BCO2 URGCP CDS2 HGFAC CORO1A SACK1E RRAS AQP7 PREB SLC49A4 ANK3 GPR107 MTM1 BST1 EEF2K SGK2 FAM3B MFSD6L MB21D2 MAP4K5 IRF1 SOAT2 SPP1 GADD45G ACAP1 CEBPA SAA2 SPRR2G CD8A CCN2 SOCS3 ATP6V0A2 KLK6 SPINK1 RBPJL SLC28A3 SLC46A3 PRXL2A AGPAT4 TGFBI JKAMP ATP5F1A RORA SLC27A4 MIMS2 C11orf24 LPAR3 GALE IP6K1 ATP8A1 G0S2 MMP15 KRT12 SOSTDC1 ODR4 ABLIM1 EIF2AK3 ACYP2 TRIM25 SPHK1 ASPA HSD17B7 KLK9 MMP2 ADM DHX58 TRIM16 APOA1 TTC39B IL13RA1 ELOVL6 EMP1 IL10RB

Column: mmc1.xlsx-WNTorFZD_MSigDB62_unrestricted-GO_CANONICAL_WNT_SIGNALING_PATHWAY
Caption: Supplementary Table 1
Genes (94): UBE2B EGF WNT2B FZD4 RARG DIXDC1 TBL1XR1 NR4A2 RAB5A GATA3 NKX2-5 HOXB9 SOX4 MED12 FZD9 WNT8A WNT8B PROP1 FRAT1 DVL2 RYK KDM6A PORCN WNT3 CAV1 CTNNB1 SCYL2 TCF7L2 RYR2 NDP GLI1 BCL9L WNT3A MYC PTPRU CHD8 BCL9 AMER1 WNT4 LRRK2 WNT1 DISC1 FZD5 CCND1 FZD10 SMO SOX17 CDH3 OTULIN GSK3B APC WNT9A FGF8 FZD7 STK11 TCF7L1 LRP6 FZD2 WNT7A LEF1 FZD3 WNT11 DVL1 TBL1X WNT9B LGR4 CDC42 MYH6 WNT7B SHH SFRP1 WNT5A WNT2 PSEN1 FZD8 SNAI2 AXIN1 KLF4 PLPP3 FZD1 PYGO2 FRAT2 ZNRF3 PPP1CA LRP5 CSNK1A1 TMEM64 PTK7 WNT10B DVL3 TCF7 SDC1 PTEN TBXT

Column: mmc1.xlsx-WNTorFZD_MSigDB62_unrestricted-GO_NEGATIVE_REGULATION_OF_CANONICAL_WNT_SIGNALING_PATHWAY
Caption: Supplementary Table 1
Genes (162): TCF7L2 SOSTDC1 IGFBP1 TMEM88 DKK2 ZNRF3 PSMB10 PSMC6 CDH2 NOG PSMB3 SFRP1 DACT1 MAPK14 UBA52 PSMB11 DKK3 PSME1 SOST MAD2L2 SDHAF2 DACT3 PSMD12 LRP6 PSMA3 TLE2 PTPRO PSMD4 RAPGEF1 RBX1 WNT5B ISL1 HDAC1 AMER2 FOXO3 DKK1 WNT5A PSMC1 PSMD13 DVL1 WWTR1 DDIT3 DAB2IP FOXO1 GSK3B ROR2 APC PSMD5 DVL2 AXIN2 EGR1 NOTCH1 TMEM64 PSMD14 PSMD10 SOX10 PSMA2 PSMC5 G3BP1 PPP2R3A GREM1 PSMC3 TBX18 GLI1 PSME3 MESP1 PSMD8 PSMD11 PSMD2 KREMEN2 SOX17 PSMA5 APC2 TLE5 PSMD7 PSMD6 PSMC4 SFRP5 PRICKLE1 DVL3 PSMA4 PSME2 UBC PSMD3 LIMD1 SOX2 CSNK1A1 STK4 DRAXIN FZD1 DKK4 KLHL12 IGFBP2 SOX9 GPC3 INVS NKD1 DAB2 PSMC2 PSMB1 LZTS2 IGFBP4 NKD2 SFRP2 PSMB4 HECW1 CHD8 RPS27A RGS20 FRZB SFRP4 SNAI2 GLI3 PSMF1 UBB AMER1 PSMD1 WNT11 CYLD PSMB2 SIAH2 PSMA7 PFDN5 LATS1 NKX2-5 NPHP3 MLLT3 CTHRC1 APOE PSMB8 FUZ CUL3 PSMA8 PSMA6 ANKRD6 STK3 BMP2 PSMD9 BICC1 NPHP4 IGFBP6 WNT4 AXIN1 PRKN SCYL2 PSMB9 CAV1 LATS2 GSK3A PSMB5 PSME4 SHH PSMA1 CTNND1 FZD6 RGS19 PSMB6 LRP4 LEF1 PSMB7 TMEM131L MCC

Column: mmc1.xlsx-WNTorFZD_MSigDB62_unrestricted-GO_NEGATIVE_REGULATION_OF_WNT_SIGNALING_PATHWAY
Caption: Supplementary Table 1
Genes (196): SNAI2 PSMA2 PSMC3 DACT1 UBC CHD8 LRP4 SCYL2 SFRP2 IGFBP6 RNF213 DKK1 PSMD13 DVL1 NPHP4 PSMC1 PSMD4 DKK4 EGR1 DVL3 SOX9 GLI3 SOX10 DACT3 GLI1 BMP2 RGS19 CYLD SOSTDC1 PTPRO MAD2L2 SOX17 NXN PSMB8 CUL3 SFRP4 APC DKK2 FOXO3 DVL2 CITED1 SHH SFRP5 DAB2 PSMD2 LRP6 CER1 WNT5A PSMA3 PSMC2 PRICKLE1 AXIN2 WNT4 CBY1 FOXO1 KREMEN2 FUZ APOE HECW1 PRKN LATS1 AXIN1 PSMB2 DRAXIN GSK3B TLE1 PSMD11 WWTR1 AMER1 APC2 PSMD9 PSME4 PSMD1 CXXC4 APCDD1 LZTS2 SIX3 MDFI NLK HMGXB4 TMEM88 RGS20 LRP1 PSME2 UBA52 MAPK14 TMEM64 CTNND1 IGFBP4 SDHAF2 ISL1 NOG LEF1 SIAH2 LATS2 TSKU PSME3 PSMF1 FRZB INVS TAX1BP3 PSMA4 RNF43 PSMC6 TRABD2A CCND1 PSMD14 CTHRC1 NFATC4 STK3 TLE2 NKX2-5 SOX2 PSMD7 BICC1 HDAC1 PSMA5 GSK3A TBX18 NPHP3 MCC LIMD1 CDH2 IFT80 CSNK1E TLE5 PSMB4 WNT11 GRB10 NKD2 AMER2 SFRP1 PSME1 IGFBP2 NKD1 NOTCH1 PSMB7 CSNK1A1 ROR2 PSMB1 IGFBP1 GPC3 RPS27A HIC1 PSMB5 PSMC4 DAB2IP NFATC1 PSMD8 DDIT3 DKK3 TSC2 STK4 WIF1 PSMB6 TMEM131L TCF7L2 PSMB3 FGF9 PSMD12 PSMB9 UBB PSMD5 MLLT3 CAV1 CTNNBIP1 KLHL12 PSMA7 RACK1 PSMA6 PSMA1 MED12 ANKRD6 PSMD3 SOST NOTUM BARX1 FZD1 MESP1 PSMA8 ZNRF3 RBX1 FZD6 WNT5B PSMD10 G3BP1 PFDN5 PSMD6 GREM1 PPP2R3A RAPGEF1 PSMC5 WWOX GSC PSMB10 PSMB11

Column: mmc1.xlsx-WNTorFZD_MSigDB62_unrestricted-GO_NON_CANONICAL_WNT_SIGNALING_PATHWAY
Caption: Supplementary Table 1
Genes (140): MAP3K7 CTHRC1 PSMC1 AP2B1 MED12 PSMD4 MOV10 PARD6A CLTC AP2M1 PSMB2 CALM1 PLCB1 PPP3CA PSMB1 PFN1 CDC42 WNT11 FZD7 NFATC1 CELSR3 FZD5 PSMD1 WNT9B AP2A1 UBA52 PSMA6 UBB FZD6 PSMA1 PSMD10 CELSR1 FZD10 TIAM1 SFRP4 PSMA8 PSMC5 GNAO1 PLCB2 PSMD13 PSMD9 SMO PSMA5 NLK PSMB7 ROR2 GRHL3 TCF7L2 CALM3 PSMC2 PDE6G AGO2 FZD4 DVL2 PSMB5 PSMD3 PSME4 PSMD6 SFRP5 RPS27A PSMB6 LEF1 WNT1 PSMB10 PSMC4 UBC RYK TNRC6C PRICKLE1 PSMF1 ZNRF3 PTK7 AGO3 AGO4 CAMK2A PSMA7 ARHGEF19 ROR1 PSMB4 TNRC6A FRZB PPP3R1 FZD1 SMURF1 PLCB3 FZD9 WNT7A FZD3 PSMD8 PPP3CB GPC4 RAC1 MYOC VANGL2 PSMD7 PSMB8 GNB1 PSMC3 RHOA CELSR2 GNG2 PSME1 GNAT2 TNRC6B PSMD11 ARRB2 SFRP2 FZD8 DAAM1 PRICKLE2 PSMA2 PSME3 FZD2 PSME2 PSMB9 AGO1 WNT5A AP2A2 SFRP1 GPC6 PSMC6 PSMD14 CALM2 PSMA4 PSMB3 WNT4 PDE6A PSMD2 PSMB11 PSMA3 PSMD12 PDE6B VANGL1 SMURF2 DVL1 DVL3 CTNNB1 MAGI2 PSMD5 AP2S1

Column: mmc1.xlsx-WNTorFZD_MSigDB62_unrestricted-GO_POSITIVE_REGULATION_OF_CANONICAL_WNT_SIGNALING_PATHWAY
Caption: Supplementary Table 1
Genes (118): DAPK3 DLX5 PSMD11 CCAR2 PSMC2 JUP PSMD7 UBR5 LGR4 AMER1 SULF2 PSMB7 DVL1 WNT4 PSMD9 PSMD6 BAMBI PSMB9 AXIN1 PSME3 RNF146 PSMB1 WNT7A PIN1 WNT2B PSMD2 CSNK1E PSMA4 PSMD3 ILK UBA52 PSMB4 TMEM198 USP34 LRRK2 SMAD3 BMAL1 DVL2 PSME1 PSMC6 ASPM LRP6 PSMA2 RPS27A NLE1 WNT10B WLS LGR5 WNT1 TRPM4 RSPO1 SFRP4 PSMC4 DIXDC1 PSMB2 PSMC3 SFRP2 PSMB5 LRRK1 ROR2 PSME4 PSMA3 PSMD12 PSMD5 SFRP1 SMURF2 PSMD4 FGF10 NRARP CAPRIN2 PSMD13 PSMA8 PSMB6 FGFR2 PSMF1 CTDNEP1 NFKB1 PSMB10 VPS35 PPP2R3A LGR6 PSMA5 UBC RBPJ PSMD14 TNKS UBB YAP1 RNF220 XIAP FGF9 CAV1 COL1A1 AXIN2 DKK2 ZBED3 PSMD8 WNT2 EDA SOX4 WNT3A PSMC1 PSMD10 PSMB11 PSMC5 PSME2 RSPO3 PSMB3 GPRC5B PSMA1 RSPO2 CSNK1D PSMA7 PSMA6 TNKS2 SRC PSMD1 PSMB8

Column: mmc1.xlsx-WNTorFZD_MSigDB62_unrestricted-GO_POSITIVE_REGULATION_OF_WNT_SIGNALING_PATHWAY
Caption: Supplementary Table 1
Genes (151): TNKS ABL1 PSMD12 PSMC6 SULF2 SMARCA4 TRPM4 DAB2 SHH USP34 RSPO2 CTDNEP1 GPRC5B ATP6V0C ZBED3 KANK1 PSMD9 PSMA6 WNT2B PSMD1 RNF220 PSMC1 RBPJ WNT2 BMAL1 FGF9 PSMB5 PSMA5 DLX5 DKK2 ATP6V1C2 LRRK1 CAPRIN2 PSMD3 SOX4 CSNK1D PSMD8 PSMD2 DIXDC1 PSMB2 RNF146 PPM1A SFRP4 PSMC4 DVL1 WNT3A AXIN2 SFRP2 TERT ASPM PSME3 PSMD5 PSME1 HHEX PSMC3 PSMA1 UBA52 RSPO4 PSMF1 VPS35 PSMD4 PSMA2 CAV1 PSMB3 ILK CSNK2A1 SKI NFKB1 LGR6 SULF1 NRARP ZRANB1 MBD2 GPC3 SMURF2 DVL2 TMEM198 PSMA8 PSMD6 WLS SMAD3 PSMD11 DISC1 NLE1 LGR4 SFRP1 PSMB7 EDA PSMB10 LGR5 UBR5 PSMC5 WNT5A UBC PSMA3 DAPK3 CCAR2 PSMB6 SPIN1 SRC PSMB9 PSMB1 PSMD13 RSPO3 BMP2 NKD1 PSMB11 RPS27A RSPO1 LRP6 WNT7A PSMA4 JUP CSNK1E PSMA7 FGFR2 PSMD14 PPP2R3A AMER1 PIN1 PSMB8 FGF10 SALL1 CDC73 PSME2 AXIN1 UBB ATP6AP2 ANKRD6 PSMD10 DACT1 WNT4 PSME4 LRRK2 WNT10B PSMB4 PSMC2 XIAP WNT1 BAMBI YAP1 MACF1 PSMD7 MLLT3 WNT3 TNKS2 ZEB2 ROR2 COL1A1 DEPDC1B TLR2

Column: mmc1.xlsx-WNTorFZD_MSigDB62_unrestricted-GO_REGULATION_OF_CANONICAL_WNT_SIGNALING_PATHWAY
Caption: Supplementary Table 1
Genes (235): PSMB9 WNT1 PSMD4 RBPJ HDAC1 FZD1 LGR6 YAP1 LRRK1 LRP4 CSNK1A1 DAB2 INVS GSK3B PSMD10 RSPO2 PSMF1 PSMD7 SOX2 SNAI2 DRAXIN IGFBP2 XIAP TMEM198 LRP6 CTHRC1 FRZB EMD SOST PSMD1 MLLT3 NOTCH1 WWTR1 SMAD3 RPS27A TMEM64 PSMA5 SFRP1 PSMB5 RNF146 GPC3 CTDNEP1 LATS1 AMER2 PSMA6 ZBED3 GLI1 SFRP4 NRARP POU5F1 FOLR1 SOX10 APC2 RNF220 SOX9 MAPK14 IGFBP1 SOX4 APOE KLHL12 PPP1CA VPS35 PSMB3 PSMB2 PSMD12 SCYL2 PSMD13 BICC1 NOG APC DACT3 CAV1 SFRP2 CCNY CTNND1 NPHP4 NKD1 FGFR2 PPP2R3A RAPGEF1 PSMC3 NKX2-5 PSMC2 EDA GREM1 PSMB8 PSMA3 PSMA4 GSK3A DIXDC1 PSMC1 ISL1 TLE5 WLS WNT5B DDIT3 NKD2 PSME4 WNT7A PSMD8 NFKB1 PRICKLE1 CDK14 PSMD3 PSMD6 ILK RGS19 STK3 RGS20 LIMD1 FOXO1 SHH EGR1 SMURF2 CCAR2 PSMD2 TMEM88 UBC PSMB10 PSMC5 NLE1 DAB2IP FGF10 SRC PSMB6 MESP1 MAD2L2 FUZ PSMA1 CSNK1D SULF2 SOX7 LGR4 DKK4 DLX5 IGFBP6 PSMA7 FOXO3 TNKS2 AMER1 G3BP1 RSPO1 KREMEN2 PIN1 SOSTDC1 PSMD9 BTRC CAPRIN2 FZD6 TCF7L2 BMAL1 UBR5 TNKS CSNK1E DKK2 DAPK3 PTPRO SDHAF2 PSMB11 DVL2 PFDN5 LEF1 WNT2 CYLD PSME1 ANKRD10 FGF9 LRP5 PRKN ZNF703 TMEM131L ANKRD6 PSMA2 PSMB4 STK4 PSMC4 UBA52 PSMC6 IFT20 UBB GPRC5B LATS2 AMER3 PSMB1 TLE2 LRRK2 WNT10B NPHP3 LGR5 TRPM4 MCC DACT1 SOX17 WNT4 KREMEN1 AXIN1 BAMBI ZNRF3 JUP SFRP5 RSPO3 DVL3 BMP2 PSMA8 DVL1 WNT11 WNT5A ROR2 CDH2 WNT2B AXIN2 GLI3 SIAH2 CHD8 LZTS2 PSME3 CUL3 TBX18 USP34 PSMD5 IGFBP4 HECW1 COL1A1 PSMD11 CTNND2 MKS1 FZD5 ASPM DKK3 WNT3A PSMB7 PSME2 RBX1 PSMD14 DKK1

Column: mmc1.xlsx-WNTorFZD_MSigDB62_unrestricted-GO_REGULATION_OF_NON_CANONICAL_WNT_SIGNALING_PATHWAY
Caption: Supplementary Table 1
Genes (19): ZNRF3 SFRP1 MKS1 WNT5A RSPO3 IFT80 TIAM1 SFRP2 NKD1 MLLT3 DACT1 ANKRD6 NPHP3 GPC3 CSNK1E RNF213 DAB2 CSNK1D ABL1

Column: mmc1.xlsx-WNTorFZD_MSigDB62_unrestricted-GO_REGULATION_OF_WNT_SIGNALING_PATHWAY
Caption: Supplementary Table 1
Genes (307): PSMB11 AXIN1 HHEX G3BP1 SOX10 SPIN1 CXXC4 KANK1 RSPO3 RGS19 FGFR2 PSMD2 TNKS2 VPS35 WNT10B FZD5 NXN PSMB3 SFRP4 PSMD4 HIC1 WNT3A TRPM4 CSNK1D PSMD11 TMEM237 SKI WIF1 PSMB10 MDFI DACT2 PSMA2 PSMA8 WNT1 CTHRC1 LGR5 GRB10 TSC2 SIAH2 PPP1CA IGFBP6 TMEM198 SENP2 SHH ROR2 DKK4 MED12 CUL3 ATP6AP2 LGR6 ABL1 HNF1B NFATC4 PSMC1 DISC1 PSMA1 COL1A1 ANKRD6 PRICKLE1 PSMD13 RBX1 WNT7A POU5F1 PSMD10 RAPGEF1 ZNRF3 AMER2 PSMA5 RNF220 DLX5 LGR4 UBR5 MCC MACF1 TLE2 XIAP PPP2R1A NOTUM ZRANB1 AMER3 NLK WNT11 CAV1 MAD2L2 TERT PPM1A CSNK1A1 CBY1 PSMF1 TIAM1 PSMA3 FRZB DCDC2 DVL2 ZNF703 PTPRO TLR2 LIMD1 MKS1 DVL1 SMURF2 PSMA7 TLE1 FOXO3 DDIT3 SNAI2 AXIN2 BMAL1 SOX9 KREMEN1 IGFBP1 ILK DAPK3 PSMB2 BTRC CHD8 NKX2-5 CITED1 PSME3 GPRC5B PSMD3 FZD6 DACT3 PSMB4 DAB2IP CER1 TBX18 FZD1 KLHL12 LRP5 TCF7L1 PSMD7 PSME2 PLPP3 EGR1 PRKN PSMC5 RGS20 JUP SFRP2 WWOX PSMC6 LATS2 FOXO1 SULF1 PSMB9 CSNK2A1 ATP6V1C2 DIXDC1 PFDN5 RACK1 SRC SOX17 NFKB1 TLE5 NKD2 WNT2B TAX1BP3 IFT20 EMD ATP6V0C PSMB7 MAPK14 WNT2 CYLD GPC3 SOSTDC1 BICC1 FOXL1 UBB IFT80 NRARP GSK3A WNT5B KREMEN2 APC SMARCA4 HMGXB4 CSNK1E PPP2R3A PIN1 WNT3 WNT4 WNT5A STK11 USP34 DKK3 CCND1 CCAR2 PSMB8 NLE1 SOX2 DACT1 NPHP4 HECW1 SALL1 RSPO2 MESP1 NKD1 RPS27A PSMD5 FUZ PSME1 STK3 EDA RNF146 PSMD6 CDK14 LATS1 GREM1 SDHAF2 ITGA3 TMEM131L MLLT3 CTNNBIP1 APC2 PSMD8 LRRK2 BARX1 NFATC1 BMP2 TMEM88 INVS PPP2CA HDAC1 CTNND1 RBPJ PSMC4 ISL1 IGFBP2 LRRK1 LRP1 ANKRD10 LZTS2 PSMD1 STK4 NOTCH1 TMEM64 TNKS CDH2 CDC73 AMER1 GLI1 SIX3 ZBED3 FGF9 RSPO4 UBC DEPDC1B PSMC3 NOG PSMD12 PSMA4 APCDD1 GSK3B TRABD2A WLS SOX4 PSMD14 MDFIC FGF10 CAPRIN2 SMAD3 NPHP3 LRP6 PSME4 FOLR1 SOST PSMB1 PSMC2 PSMB5 DAB2 CTNND2 DRAXIN LRP4 DKK2 SFRP5 ZEB2 TSKU RSPO1 IGFBP4 CTDNEP1 DKK1 SOX7 CCNY PSMB6 BAMBI WWTR1 TCF7L2 ASPM GLI3 UBA52 APOE SCYL2 PSMA6 GSC PSMD9 YAP1 SNX3 SULF2 SFRP1 RNF43 VANGL2 LEF1 MBD2 RNF213 DVL3

Column: mmc1.xlsx-WNTorFZD_MSigDB62_unrestricted-GO_REGULATION_OF_WNT_SIGNALING_PATHWAY_PLANAR_CELL_POLARITY_PATHWAY
Caption: Supplementary Table 1
Genes (12): RSPO3 SFRP2 GPC3 DACT1 MKS1 MLLT3 DAB2 NPHP3 ANKRD6 NKD1 SFRP1 ABL1

Column: mmc1.xlsx-WNTorFZD_MSigDB62_unrestricted-GO_WNT_ACTIVATED_RECEPTOR_ACTIVITY
Caption: Supplementary Table 1
Genes (21): FZD3 RYK FZD5 FRZB LRP6 SMO FZD10 LRP5 SFRP1 SFRP2 FZD6 FZD9 TSPAN12 FZD7 SFRP4 FZD1 EGF FZD2 FZD4 SFRP5 FZD8

Column: mmc1.xlsx-WNTorFZD_MSigDB62_unrestricted-GO_WNT_SIGNALING_PATHWAY
Caption: Supplementary Table 1
Genes (349): FRZB TLE2 RSPO3 CLTC KREMEN2 PPP3CA BCL9L PRICKLE2 TMEM88 PTEN PSMC1 PDE6A GNB1 PSMB5 PSMD8 ROR2 WNT16 SKP1 GSK3A KREMEN1 LEF1 RAB5A APC2 WNT3A CDH3 RGS20 PSMF1 CALM3 PSMC5 PSME3 WNT10B NXN GRK6 MAP3K7 PSMD6 FRAT1 WNT10A OTULIN NKD2 AP2B1 TBL1X CTNNBIP1 ZBTB33 WWOX PPP2R3A PORCN CTNND1 TMEM64 LGR6 PDE6B GSK3B ROR1 CCNE1 PIAS4 HMGXB4 PTPRU KLHL12 CELA1 DIXDC1 AGO1 STK11 HHEX PSMB9 RARG FZD2 WNT7A KLF4 PSME4 SOX17 SFRP2 DACT1 CTNND2 PSMB3 PSMD13 CSNK1G2 CALCOCO1 APCDD1 WNT9B AGO2 PYGO1 RHOA TCF7 ARL6 VANGL1 PSMD1 FZD3 WNT11 MACF1 USP34 CCDC88C PAF1 RSPO1 NKX2-5 AP2A2 BRD7 SFRP1 PARD6A TAX1BP3 NOTUM SMURF2 PSMC3 LRP6 MARK1 GRHL3 TLE3 CSNK1G1 PTK7 PSMB8 CSNK1A1L TMEM198 ARHGEF19 UBE2B PSEN1 LEO1 PSME1 LRP4 TNIK PFN1 WNT5B DDIT3 FRAT2 WIF1 PSMB7 CCNY TLE1 WNT2B CDC42 WNT8B PSMA1 AMOTL1 DKK3 TLE5 GLI1 NR4A2 MYC RYK PPP1CA PSMD2 DKK2 VPS35 NFATC1 DAAM1 UBC MCC APC PSMA6 MYOC PRICKLE1 SHH PRKAA1 VPS29 CXXC4 DVL3 FZD4 FZD9 GRK5 WNT8A PSMA2 CUL3 CSNK2B MOV10 HOXB9 FZD7 SOST DISC1 FZD6 CCN4 CSNK1E PPM1A PSMD7 CELSR2 RPS27A PSMD11 PSMD10 FERMT2 CSNK1G3 TGFB1I1 LRRFIP2 CPE AGO3 GPC6 MAGI2 VAX2 ZRANB1 AMER1 AMER3 VANGL2 PDE6G PLCB3 DVL2 DRAXIN PSMB1 CELSR1 UBB FZD5 RYR2 FZD10 PSMB10 PSMA7 PYGO2 AP2M1 CPZ GNAO1 AXIN1 SFRP4 TCF7L1 SFRP5 PSMB4 PITX2 AMER2 DRD2 PPP3CB LGR4 LDB1 ZBED3 MESD CALM2 BCL7B FBXW11 MED12 PSMA8 INVS TNRC6B GATA3 CCAR2 PSMD3 FBXW4 DAB2 CSNK2A2 CSNK1D CTHRC1 MARK2 AP2S1 PRKAA2 RBX1 TNRC6A WNT5A NLK MYH6 DDB1 PSMD12 WNT1 CAV1 RTF1 AP2A1 DACT3 SOX4 GNAT2 SPIN1 CUL1 NKD1 BTRC CALM1 PSME2 RSPO4 LRRK2 CELSR3 BCL9 ETV2 RNF146 TNRC6C WNT9A CTNNB1 TBL1XR1 CSNK2A1 WNT7B VPS26A TBXT ARRB2 SOSTDC1 CDC73 SCYL2 TNKS2 RAC1 AGO4 RNF43 XIAP PSMA5 DVL1 NDP PSMA4 SNAI2 TMEM131L SMO GPC4 TIAM1 PSMD4 CYLD LRP5 NDRG2 LZTS2 KDM6A PLCB2 DKK1 NPHP3 HIC1 PSMD5 PSMA3 PLCB1 CCND1 NHERF1 RGS19 WNT6 ZNRF3 PSMC2 AXIN2 RSPO2 PPP3R1 TNKS DKK4 WNT2 PSMC6 GNG2 SKIC8 EGF SMURF1 FGF8 CAMK2A CHD8 SDC1 PSMB11 STRN DDX3X PSMD9 HBP1 PROP1 TRABD2A SENP2 PSMB6 SNX3 CD24 WNT4 CDK14 PSMD14 PLCG2 WNT3 RNF138 PSMB2 PLPP3 AMOTL2 FZD8 CSNK1A1 TLE4 TCF7L2 CTR9 WLS UBA52 PSMC4 FZD1

Column: mmc1.xlsx-WNTorFZD_MSigDB62_unrestricted-GO_WNT_SIGNALING_PATHWAY_CALCIUM_MODULATING_PATHWAY
Caption: Supplementary Table 1
Genes (39): AGO2 FZD5 CTNNB1 TNRC6A GNAT2 CALM3 LEF1 PLCB1 PDE6A CALM1 WNT5A NFATC1 PDE6B MAP3K7 FZD6 PPP3R1 AGO1 ROR2 PPP3CA AGO4 GNB1 PPP3CB GNG2 PLCB2 TCF7L2 AGO3 WNT11 FZD2 PDE6G FZD3 TNRC6B MOV10 TNRC6C NLK CAMK2A GNAO1 CALM2 PLCB3 FZD4

Column: mmc1.xlsx-WNTorFZD_MSigDB62_unrestricted-GO_WNT_SIGNALOSOME
Caption: Supplementary Table 1
Genes (11): CTNNB1 WNT3 APC DVL1 FZD1 LRRK2 WNT2 GSK3B LRP6 DVL3 LRP5

Column: mmc1.xlsx-WNTorFZD_MSigDB62_unrestricted-HALLMARK_WNT_BETA_CATENIN_SIGNALING
Caption: Supplementary Table 1
Genes (42): WNT6 HDAC2 HDAC5 WNT1 MYC PPARD RBPJ LEF1 FZD8 FRAT1 NUMB CTNNB1 NKD1 MAML1 WNT5B HDAC11 CCND2 CSNK1E JAG1 TP53 NCOR2 ADAM17 DVL2 AXIN2 DKK4 HEY2 KAT2A PSEN2 DLL1 SKP2 DKK1 NOTCH4 NCSTN AXIN1 GNAI1 HEY1 TCF7 PTCH1 CUL1 FZD1 JAG2 NOTCH1

Column: mmc1.xlsx-WNTorFZD_MSigDB62_unrestricted-KEGG_WNT_SIGNALING_PATHWAY
Caption: Supplementary Table 1
Genes (149): WNT10A CSNK2B CSNK1A1 PPP2R5C WIF1 TBL1XR1 RUVBL1 FZD6 PPP3R2 CUL1 PRICKLE2 SMAD2 CHD8 FZD9 WNT3A PRKCA NKD2 MYC CCND2 RHOA DVL1 PPP2R5E GSK3B EP300 SKP1 MAP3K7 PPP2CA PPP2R5D FZD1 FZD2 PLCB2 TCF7L1 NFAT5 PPP2R1A FZD8 FZD10 CSNK1A1L WNT2B CTNNBIP1 MMP7 SFRP5 CAMK2G BTRC DVL2 PPP2R5B RBX1 PLCB4 MAPK9 TBL1X NFATC1 VANGL2 WNT9A MAPK8 LRP5 FRAT1 FZD4 MAPK10 PPP3CC RAC3 PPP2R1B DAAM1 PRKACA WNT1 FZD7 WNT6 WNT7B CER1 CAMK2D CAMK2B CXXC4 RAC1 LRP6 CREBBP CHP2 CCND1 SENP2 WNT4 WNT2 WNT11 WNT10B CAMK2A WNT7A CSNK1E PORCN FOSL1 CTBP1 FZD3 PRKX PLCB3 PRKACB CSNK2A2 CACYBP PLCB1 WNT16 APC2 NFATC2 WNT3 FRAT2 DKK1 NFATC3 PRICKLE1 DAAM2 TP53 FBXW11 AXIN1 SIAH1 NKD1 RAC2 NLK SFRP2 JUN WNT8A ROCK2 DKK2 PSEN1 AXIN2 TCF7L2 SFRP1 LEF1 VANGL1 WNT8B SOX17 PRKCG SMAD4 DKK4 NFATC4 CCND3 PPP3R1 SFRP4 PPP3CA SMAD3 CTBP2 ROCK1 WNT9B WNT5B FZD5 CSNK2A1 APC PPP2CB PRKACG TBL1Y WNT5A DVL3 PRKCB CTNNB1 TCF7 PPP3CB PPARD PPP2R5A

Column: mmc1.xlsx-WNTorFZD_MSigDB62_unrestricted-KENNY_CTNNB1_TARGETS_DN
Caption: Supplementary Table 1
Genes (52): RETREG1 TNFAIP8 IL6ST PYY FN1 SLIRP COL6A1 HNRNPH1 C6orf62 TRIM33 HAO1 TRIM29 SEL1L ITGB5 PPP3CA FAF2 TMEM165 NCOR1 SEC62 ENPP2 DPYSL2 TXNIP OLA1 CD4 SDHA USP9X TMX1 XPNPEP1 PLAA TFF3 CCDC47 KIF5B ECM1 DDX5 MDH1 OGFOD2 STAU2 CRABP2 RPS6 USP3 GBP2 UBR5 SIX3 USP7 ELMO2 TIMP2 IGF2 NARF PPP6R3 TNPO1 TRMT1L CALCOCO1

Column: mmc1.xlsx-WNTorFZD_MSigDB62_unrestricted-KENNY_CTNNB1_TARGETS_UP
Caption: Supplementary Table 1
Genes (50): UPP1 NCOR1 TNFAIP2 ARFGEF2 HMGB2 HAT1 CCNB1 PTPN22 IGFBP5 RPA2 ECT2 CASKIN2 HILPDA SEPHS2 SRSF7 S100A8 CAPN3 SERPIND1 CELF2 SQOR CCR5 LOXL2 MMP2 GAN ARCN1 TMEM94 GNA11 KRT7 RAMP3 ETAA1 TACC3 SPP1 TM4SF1 TFDP1 TK1 CD14 PKN1 BAD NABP1 RBM26 ABI1 CCN1 CSE1L BTRC CTSC EBNA1BP2 SORBS1 PLK4 EXOSC2 SYNE1

Column: mmc1.xlsx-WNTorFZD_MSigDB62_unrestricted-LABBE_WNT3A_TARGETS_DN
Caption: Supplementary Table 1
Genes (95): DNASE2B CD33 TSHZ1 B3GALT1 MUSK TGFBR2 TXNIP EMP1 CYP4A22 GPR19 SPAM1 CCL20 PPARD MMP13 MAL MMP24 DCT TNFAIP2 C3AR1 TTR CFH FBXW12 BEX2 HEY1 PANK1 NDRG1 SEMA3B SCG2 CASP7 TOLLIP ABCC9 RAB33A LHX9 TMEM132A VNN1 INSM2 SKIC3 SLC27A2 CDH11 FMR1 HAO1 TLR5 SERPINA1 GREM2 NRK CFC1 CYP3A7 VCAM1 PTER S100A6 LDHB SEMA5A UGCG LGALS4 PRKCB TCL1A CLDN11 SLC12A1 OPRM1 ORC2 ZSCAN12 ASS1 CYP2J2 CBLN3 GSTA4 HPGD TNFRSF1B KRTAP8-1 FOXN1 MAP4K2 CNR2 PGK1 MR1 ERBB3 HEBP1 H1-2 GML HDGFL1 FLT1 SLC30A1 CD14 GRIN2A GNG4 FLT3 DHRS3 PTS EZH1 CHEK1 NAB1 SLC37A4 TGM3 CHRNA7 FGF7 ITM2A DGAT1

Column: mmc1.xlsx-WNTorFZD_MSigDB62_unrestricted-LABBE_WNT3A_TARGETS_UP
Caption: Supplementary Table 1
Genes (111): ID1 FABP5 GPLD1 FADS2 RBBP7 MCM6 GREM1 TUBA1A GNAS PRMT1 SGK1 TSPAN7 HS3ST1 KPNA2 RACGAP1 HMGB3 ALCAM CTSC SAA4 AHR RSU1 LTB NIT1 DCK PTPN21 TNP1 GSTM3 CCN2 NSG2 ZBTB20 CEBPD IL2RG PDGFB PTPN6 TGFB1 F10 NRP1 CCND1 SCGB1A1 TAT SIVA1 MCM4 ACTB MKI67 CCNB2 TNNI1 DNMT1 FBLN2 NFKB2 TUBA1B AMOTL2 CCNA2 CCL13 BAG1 SGK2 ATP5MF PRIM1 HHEX TGM2 SERPINB9 HELLS CXCL1 RRM2 ANKRD1 CDK1 NMT2 AKAP12 CD24 LMNB2 MMP14 ADCY7 WDR77 IFIT3 LY75 LY6E DUSP8 ECT2 SALL2 CAV1 STXBP1 DDT S100A10 AXIN2 AURKA TUBA8 ALDH1A1 RDX GADD45G SHCBP1 POLD2 MTMR1 TOP2A CPE PER1 SPP1 PHGDH SERPINE1 BEX3 NFAT5 ROBO1 ADD3 C6 TMPRSS2 CAV3 CA2 CXCL8 GSTM1 CCN1 POLR2B PCNA ECM1

Column: mmc1.xlsx-WNTorFZD_MSigDB62_unrestricted-PID_WNT_CANONICAL_PATHWAY
Caption: Supplementary Table 1
Genes (20): CTNNB1 GSK3A RANBP3 KLHL12 PPP2R5A PIP5K1B CUL3 DVL1 FZD5 APC DVL2 LRP6 CAV1 PI4K2A WNT3A DVL3 AXIN1 CSNK1G1 GSK3B NKD2

Column: mmc1.xlsx-WNTorFZD_MSigDB62_unrestricted-PID_WNT_NONCANONICAL_PATHWAY
Caption: Supplementary Table 1
Genes (32): ARRB2 ROR2 DVL3 RAC1 DAAM1 FZD6 MAP3K7 CHD7 WNT5A FZD5 RHOA FZD2 MAPK9 SETDB1 MAPK10 ROCK1 TAB2 PPARG DVL2 MAPK8 NLK PRKCZ CDC42 TAB1 YES1 NFATC2 FLNA DVL1 CTHRC1 CSNK1A1 CAMK2A FZD7

Column: mmc1.xlsx-WNTorFZD_MSigDB62_unrestricted-PID_WNT_SIGNALING_PATHWAY
Caption: Supplementary Table 1
Genes (28): WNT7B WIF1 RSPO1 WNT1 FZD9 DKK1 ROR2 LRP5 FZD1 FZD10 FZD2 WNT3 IGFBP4 FZD6 FZD5 ATP6AP2 KREMEN1 WNT7A RYK CTHRC1 FZD7 FZD4 WNT2 WNT5A WNT3A KREMEN2 LRP6 FZD8

Column: mmc1.xlsx-WNTorFZD_MSigDB62_unrestricted-REACTOME_SIGNALING_BY_WNT
Caption: Supplementary Table 1
Genes (63): PSMD3 PSMA4 PSMB5 CUL1 PSMD6 PSMC4 PPP2R5C PPP2CA RPS27A FRAT1 PSMD13 APC PSMA5 PSMB10 BTRC PSMA3 PSMB8 PSMF1 PSMD1 PSMA7 PSMB6 PSMD4 PSMD11 PPP2R5B PSMC5 PSMD14 PSMD9 PSME1 PSMD2 SKP1 PSMA1 PPP2R5E FRAT2 PSMB2 PSMD5 PPP2R1A PPP2CB PPP2R5D AMER1 PPP2R1B PSMB3 PSMA2 CSNK1A1 PPP2R5A PSMC6 PSMC1 PSMB7 PSMB4 UBA52 PSMD12 PSME2 PSMC3 PSMA6 PSMD7 PSMC2 PSMD8 CTNNB1 AXIN1 PSME4 PSMD10 PSMB9 PSMA8 PSMB1

Column: mmc1.xlsx-WNTorFZD_MSigDB62_unrestricted-WILLERT_WNT_SIGNALING
Caption: Supplementary Table 1
Genes (21): TLE1 GSTM3 VCAN UBE2D2 EIF3J MSX2 GJA1 NSMAF TNFRSF11B SLC2A1 EDNRB GYPC CCND1 ID2 NCOA3 RPL27A ING1 CITED2 SNRPA1 SRP19 CSTF1

Column: mmc3.xlsx-Senescence_MSigDB62-BIOCARTA_TEL_PATHWAY
Caption: Supplementary Table 3
Genes (18): HSP90AA1 TEP1 AKT1 PPP2CA TP53 KRAS EGFR RB1 BCL2 POLR2A IGF1R MYC XRCC5 TERT PRKCA TERF1 TNKS XRCC6

Column: mmc3.xlsx-Senescence_MSigDB62-COURTOIS_SENESCENCE_TRIGGERS
Caption: Supplementary Table 3
Genes (6): ZHX2 E2F1 PTEN NF1 AKT1 E2F3

Column: mmc3.xlsx-Senescence_MSigDB62-DEMAGALHAES_AGING_DN
Caption: Supplementary Table 3
Genes (16): UQCRQ COL3A1 NDUFB11 ACSS2 NREP CALB1 UQCRFS1 TFRC GHITM DIABLO FABP3 COL1A1 ATP5MC3 CX3CL1 COL4A5 CA4

Column: mmc3.xlsx-Senescence_MSigDB62-DEMAGALHAES_AGING_UP
Caption: Supplementary Table 3
Genes (55): GNS RASA3 VWF FCGR2B S100A6 CLIC4 LITAF SERPING1 MGST1 HLA-G RNF213 TMED10 JCHAIN C1QC PSMD11 GBP2 C1QA CLU C3 FCGR2A ADIPOR2 LYZ PTGES3 APOD MPEG1 DERL1 DCLK1 LAPTM5 EFEMP1 NPC2 ANXA3 H1-2 ANXA5 GSTA1 C1QB MSN VAT1 C4A NDRG1 S100A4 HBA1 IL33 TXNIP MT1F B2M ADARB2 SPP1 GPNMB GFAP HCST CTSS EFCAB14 PCSK6 LGALS3 SGK1

Column: mmc3.xlsx-Senescence_MSigDB62-FRIDMAN_SENESCENCE_DN
Caption: Supplementary Table 3
Genes (12): CCN4 LAMA1 CCNB1 CDC25B MARCKS LDB2 BMI1 ALDH1A1 COL3A1 E2F4 EGR1 ID1

Column: mmc3.xlsx-Senescence_MSigDB62-FRIDMAN_SENESCENCE_UP
Caption: Supplementary Table 3
Genes (77): MDM2 CDKN1A FN1 CDKN1C ALDH1A3 RAB5B RBL2 HBS1L IRF5 S100A11 CITED2 ING1 EIF2S2 CDKN2B NME2 RGL2 THBS1 SERPINE1 CCND1 RAB13 IGFBP7 TSPYL5 RRAS TNFAIP2 SPARC IGFBP5 SMURF2 TNFAIP3 IGFBP2 MMP1 CREG1 COL1A2 IFNG F3 RABGGTA MAP2K3 TP53 NDN SMPD1 IGFBP4 CRYAB CCN2 RAC1 NRG1 TES IFI16 AOPEP CDKN2A OPTN TGFB1I1 RAB31 TFAP2A IGSF3 IGFBP6 STAT1 CLTB IGFBP3 FILIP1L CD44 GUK1 MAP1LC3B CXCL14 CDKN2D SOD1 ISG15 GSN VIM PEA15 CYP1B1 IGFBP1 HTATIP2 HPS5 HSPA2 SERPINB2 IRF7 ESM1 RHOB

Column: mmc3.xlsx-Senescence_MSigDB62-KAMMINGA_SENESCENCE__DN
Caption: Supplementary Table 3
Genes (40): VPS18 MATCAP1 GJB5 SVOP NELFA MLLT6 ID1 PLEKHG2 RABAC1 TCEA3 GRP GNAO1 ARID1A MKI67 EZH2 PLEKHA7 ARHGEF10L KPNB1 PSD GTF2E1 FHIT DDX54 KYNU ATXN7L3B CCAR1 SUOX ARHGAP28 ABHD8 HMGN1 DHRSX QTRT1 LIN54 ELAVL1 NOL9 KCP ALG10 CPN1 THBS4 CLK2 DAGLB

Column: mmc3.xlsx-Senescence_MSigDB62-KEGG_P53_SIGNALING_PATHWAY
Caption: Supplementary Table 3
Genes (68): COP1 GADD45G PERP CCNG2 GADD45A CCND1 TP73 TNFRSF10B TSC2 CCNG1 IGFBP3 SERPINB5 CDK1 RRM2 TP53AIP1 CDKN1A FAS SHISA5 MDM2 CDK2 ATR GTSE1 PIDD1 MDM4 PPM1D STEAP3 PTEN PMAIP1 CCND2 CDK6 CYCS SESN1 RPRM APAF1 SFN SERPINE1 EI24 SIAH1 CCNB1 BID SESN2 GADD45B CDK4 CCNB2 BAX CHEK1 RCHY1 CCNE1 CASP3 CDKN2A TP53I3 CCND3 BBC3 SESN3 TP53 CD82 ADGRB1 THBS1 CASP9 ATM CCNB3 CASP8 ZMAT3 CHEK2 IGF1 DDB2 RRM2B CCNE2

Column: mmc3.xlsx-Senescence_MSigDB62-KUMAMOTO_RESPONSE_TO_NUTLIN_3A_DN
Caption: Supplementary Table 3
Genes (10): KIFC1 SPAG5 KNL1 CCNB1 CENPF CCNA2 CDC20 CDKN3 CKS2 KIF2C

Column: mmc3.xlsx-Senescence_MSigDB62-KUMAMOTO_RESPONSE_TO_NUTLIN_3A_UP
Caption: Supplementary Table 3
Genes (9): SESN1 GDF15 NINJ1 BTG2 MDM2 CYFIP2 TP53I3 SULF2 PLTP

Column: mmc3.xlsx-Senescence_MSigDB62-ONGUSAHA_TP53_TARGETS
Caption: Supplementary Table 3
Genes (37): ZMAT3 TNFRSF18 TAP1 LPIN1 SERPINE2 PERP TOB1 FAS EPHX1 FXYD3 EFS CDKN1A IVL SRXN1 DGKA DDIT4 MATN4 ERCC5 SAT1 PITPNC1 CTSF CCNG1 TP53 PLTP APOBEC1 NQO1 RNASE4 CTSH ROBO1 SLC66A3 COL18A1 CSRP2 MDM2 AK1 PHLDA3 ANXA8L1 ENPP2

Column: mmc3.xlsx-Senescence_MSigDB62-TANG_SENESCENCE_TP53_inhibition__TARGETS_DN
Caption: Supplementary Table 3
Genes (56): KIF23 NCAPG LMNB1 CENPE PTTG1 ZFY NEK2 EXOSC9 PPL H2AC16 IL12RB2 NUSAP1 TPX2 FBXO5 TREM1 PRC1 TFAM BARD1 QPCT PDP1 SMC4 BUB1 NRGN SPAG5 DBF4 MAF MAP1B AURKB CTH CDK1 PBK RACGAP1 MRE11 OR1E1 TOP2A EZH2 FOSL2 CDC20 BIRC5 CDC25A NUP62 IGFBP5 TK1 KIF4A CCNA2 ADARB1 CENPA KIF20A TCF4 CCNB2 PLK4 TTK KIF20B ADH1B UBE2C KIF11

Column: mmc3.xlsx-Senescence_MSigDB62-TANG_SENESCENCE_TP53_inhibition__TARGETS_UP
Caption: Supplementary Table 3
Genes (33): APLP1 SIM2 TSPAN12 RAPGEF4 CCND2 HBG2 GBX2 CLIP1 TFAP4 C7 IVNS1ABP GABBR2 ALDH3A2 COX7A1 PSTPIP2 ABCA8 BACE1 USF2 GMFG SNCA A2M MMP3 LCAT ZMAT3 NRG1 CCDC85B VAMP8 CDKN1A SLC4A4 ADAMTS5 HBG1 HSD17B2 WFDC1

Column: mmc3.xlsx-Autophagy_MSigDB62l-GO_NEGATIVE_REGULATION_OF_AUTOPHAGY
Caption: Supplementary Table 3
Genes (53): BCL2L1 HGF PTPN22 ZKSCAN4 NRBP2 BCL2 LZTS1 TBC1D14 TAB3 PHF23 SCFD1 RUBCN SIRT2 RRAGA TAB2 ATG7 SNRNP70 TIGAR VPS13C WDR6 CHMP4B LEPR MTM1 HTR2B ZKSCAN3 GOLGA2 RASIP1 TSPO MET RNF5 KIF25 MTOR LRRK2 TLK2 FEZ1 DAPL1 UBQLN1 UBQLN4 LEP DAP GATA4 FEZ2 SNCA NPC1 AKT1 KDM4A CHMP4A MT3 CLN3 QSOX1 TSC1 PINK1 HERC1

Column: mmc3.xlsx-Autophagy_MSigDB62l-GO_POSITIVE_REGULATION_OF_AUTOPHAGY
Caption: Supplementary Table 3
Genes (75): ATG14 SIRT1 AMBRA1 PIP4K2A PIP4K2C TBC1D5 ULK1 KDR IFNG SQSTM1 PLK2 MTDH PRKAA2 TBK1 DCN BNIP3 BNIP3L CALCOCO2 PINK1 SVIP PRKAA1 TRIM21 RALB SPTLC1 PAFAH1B2 HIF1A WDFY3 MID2 BAD TRIM65 TRIM22 BECN1 FOXO1 TP53INP1 RIPK2 LRSAM1 TP53INP2 PIK3CB MEFV FLCN TRIM13 LRRK2 SPTLC2 PARK7 NOD1 SH3GLB1 RAB3GAP1 STK11 TMEM59 GBA1 AGER SCOC LARP1 PLEKHF1 ELAPOR1 ATG7 SH3BP4 TRIM8 WAC TFEB RAB3GAP2 ZC3H12A PIM2 EIF2AK4 EPM2A SUPT5H PIP4K2B XBP1 RAB12 UVRAG ATG5 MAPK3 TPCN1 ADRB2 RNF152
